Paper: PMC4983457
Source: Rummagene, which extracts columns of genes from supplementary tables. Genes are given as human symbols even where the study used another organism, and not in the table's order.

Column: v1.xml-Table_1-Rat_ID
Genes (11): C12orf57 SLC25A5 C4A C9 C5 CD1A C6 C3 C7 CD4 C2
